Gene lists read by software from the paper's tables and supplementary files (Rummagene). Names were converted to human gene symbols, whatever the organism studied; row order is not kept.

Genes (8): F3 F2 F8 F7 ATP5PF F10 F9 F5
Column: IJFS2021-9915797.nxml--Formulation
Caption: employed in order to evaluate the addition of CBS in the infusions. According to **Table 1**  Coded values of the herbal formulations prepared with cocoa bean shell (CBS), I. guayusa and V. patensF1F2F3F4F5F6F7F8F9F10

Paper: PMC8121573
